Paper: PMC12669439
Gene lists read by software from the paper's tables and supplementary files (Rummagene). Names were converted to human gene symbols, whatever the organism studied; row order is not kept.

Column: 43556_2025_372_MOESM1_ESM.docx-0-Gene_name
Genes (5): DLL4, GAPDH, SOX2, SOX9, TTN
